Paper: PMC5527318
Source: Rummagene, which extracts columns of genes from supplementary tables. Genes are given as human symbols even where the study used another organism, and not in the table's order.

Column: CJP2-3-155.nxml--Gene_Symbol
Caption: Carvalho et al **3**  Correlation of Carvalho et al's putative oncogenes 34 located on chromosome 20q versus PROCR. Correlation values show Pearson scores (R) versus PROCR in the TCGA CRC dataset. p < 0.05 where R > 0.1405, highlighted redC20orf24AURKARBM38 (RNPC1)NELFCD (TH1L)ADRM1MRGBP (C20orf20)TCFL5
Genes (28): ACTR5, ADRM1, AHCY, ATP6V1F, BRI3, CEBPA, CIAO2B, DYNLRB1, EDEM2, EFNA2, EIF6, HM13, MRGBP, NDRG3, NEU1, PDRG1, PIGU, PSMA7, RHOD, ROMO1, RPS21, SSUH2, TCFL5, TLDC2, TOMM34, TPD52L2, TRPC4AP, UQCC1
